Gene lists read by software from the paper's tables and supplementary files (Rummagene). Names were converted to human gene symbols, whatever the organism studied; row order is not kept.

Genes (53): KCTD20, PLBD1, PLXND1, SLIT2, DST, MARVELD3, PACRGL, DHCR7, ARHGDIB, ETV7, DEF6, NECAB3, FANCE, ARMC12, IFT122, PNPLA1, CARS1, ZNF821, E2F1, BNIP5, CDK5RAP1, C12orf60, WBP11, RPS10, PMFBP1, ZNF76, NAP1L4, KCNIP4, LMNTD2, CBFA2T2, GRM4, CLPSL2, STK38, LHFPL5, SNTA1, CDKN1A, ERP27, PHLDA2, DHX38, SRSF3, SMCO3, RASSF7, TMEM40, CAND2, LRRC56, TAT, PACSIN1, SLC67A1, ACTL10, FKBP5, MKRN2OS, MKRN2, AP1G1
Column: 12863_2018_681_MOESM3_ESM.xlsx-PUL-Gene_name_symbol
Caption: for detection from 61 (ZS) to 116 (PUL) ENSEMBL genes per breed (Additional file **3**)  Genes detected within the strongest diversifying selection signals detected in the studied pig breeds. (XLSX 71 kb)

Paper: PMC6198424
